Paper: PMC9886283 (part 27 of 238)
Gene lists read by software from the paper's tables and supplementary files (Rummagene). Names were converted to human gene symbols, whatever the organism studied; row order is not kept.

Column: Table1.XLSX-target_module_up_symbol-Unnamed_202
Caption: Click here for additional data file
Genes (2481): AAK1 AASDHPPT AATF ABCA3 ABCB6 ABCB9 ABCC2 ABCC5 ABCC8 ABCD4 ABCF3 ABHD3 ABHD4 ABHD6 ABI1 ACAA1 ACACA ACACB ACADM ACADS ACKR3 ACKR4 ACLY ACOT11 ACP3 ACSM3 ACTMAP ACTR1A ACTR2 ACTR5 ACTR8 ACVRL1 ACYP2 ADAM10 ADAM11 ADAM17 ADAM8 ADAMTS2 ADAMTSL2 ADAMTSL4 ADAP1 ADAT1 ADCY3 ADCY6 ADCY7 ADGRA3 ADGRE2 ADGRE5 ADGRF5 ADGRG1 ADGRL3 ADGRL4 ADH1A ADH1C ADISSP ADK ADM2 ADO ADRB2 AFAP1 AFDN AFF4 AFG3L2 AGA AGAP1 AGER AGGF1 AGL AGO4 AGPAT1 AGPAT2 AGPAT4 AGPAT5 AGRN AGTR1 AHCY AIDA AIF1 AIMP1 AIMP2 AK2 AK4 AKAP13 AKAP6 AKAP7 AKAP9 AKIRIN1 AKR7A2 AKT1 ALAS1 ALDH1A3 ALDH3B1 ALDH5A1 ALDOC ALG3 ALPK1 ALPK3 AMD1 AMDHD2 AMPD1 ANAPC1 ANAPC13 ANAPC15 ANGPTL2 ANGPTL7 ANK1 ANKMY2 ANKRA2 ANKRD10 ANKRD11 ANKRD12 ANKRD26 ANO2 ANP32B ANP32E ANXA5 ANXA6 AOC2 AP1S2 AP3B1 AP3B2 AP5Z1 APBA2 APBB3 API5 APLNR APLP1 APMAP APOBEC2 APOBEC3C APOE APOL3 APPBP2 APRT AQP7 ARAF ARFGEF2 ARFIP2 ARGLU1 ARHGAP11A ARHGAP15 ARHGAP22 ARHGAP26 ARHGDIG ARHGEF1 ARHGEF10L ARHGEF7 ARHGEF9 ARID1A ARID5B ARIH1 ARL1 ARL14 ARL6IP1 ARMCX1 ARMCX4 ARPC3 ARPC5L ARPP21 ASAP1 ASAP3 ASB6 ASB8 ASCC1 ASF1B ASGR1 ASH1L ASIC2 ASPN ASTN1 ASXL1 ATAD5 ATF3 ATF6B ATF7IP ATG13 ATM ATP10D ATP11B ATP1B1 ATP1B2 ATP2A2 ATP2B2 ATP5F1C ATP5F1D ATP5MC3 ATP5MG ATP5PO ATP6AP1 ATP6V1C1 ATP6V1E1 ATP9A ATRNL1 ATRX ATXN1 ATXN2L AURKA AURKAIP1 AVPI1 AVPR1A AZI2 B3GALT4 B3GAT3 B4GALT6 B4GAT1 B9D2 BABAM1 BACE1 BAG1 BAG2 BAG3 BAK1 BANK1 BAZ1A BAZ1B BAZ2A BBC3 BCKDK BCL2 BCORL1 BDH1 BDH2 BEND5 BEST1 BET1 BEX3 BGN BHMT2 BICC1 BIRC5 BLM BLMH BLTP1 BLTP2 BLVRA BMAL2 BMP4 BMP5 BNC1 BNIP3 BRAF BRAP BRCA1 BRCC3 BRF2 BRIX1 BRPF1 BRSK2 BRWD1 BSDC1 BSN BST2 BTAF1 BTBD1 BTBD2 BTBD8 BUB3 BZW1 C11orf58 C11orf68 C14orf93 C17orf75 C1GALT1C1 C1QTNF1 C1S C1orf159 C2CD2 C2CD3 C2orf68 C5AR1 C5orf15 C6orf47 C9orf78 CA14 CA4 CA5B CAAP1 CAB39 CACFD1 CACNA1A CACNA1C CACNA1G CACNA1I CACNA2D3 CACNB4 CACNG2 CACNG3 CAD CADM3 CALB1 CALCOCO1 CALCRL CALM3 CALML4 CALY CAMK1G CAMKV CAND1 CAP1 CAPN11 CAPN15 CAPN3 CAPN6 CAPNS1 CARHSP1 CARS1 CASC3 CASK CASP10 CASP2 CASP4 CASP7 CASP8 CASQ1 CAT CBFA2T3 CBFB CBLN1 CBR3 CCDC106 CCDC15 CCDC25 CCDC28A CCDC28B CCDC59 CCDC91 CCDC92 CCIN CCL11 CCL2 CCNA1 CCNA2 CCNB1 CCNB2 CCND1 CCNE2 CCNF CCNG2 CCNJ CCP110 CCT7 CD164 CD28 CD2BP2 CD300C CD53 CD59 CD74 CD79A CD86 CD9 CDC123 CDC14A CDC25A CDC25B CDC34 CDCA3 CDCA8 CDH13 CDH15 CDH2 CDH22 CDIP1 CDK1 CDK10 CDK19 CDK20 CDK2AP1 CDK5 CDK5R1 CDK6 CDK7 CDKL3 CDKN1C CDKN3 CDON CDS2 CEACAM1 CEBPA CEBPD CELF3 CELSR3 CEMIP2 CENPB CENPC CENPF CEPT1 CERK CES1 CETN3 CFAP45 CFP CGREF1 CHCHD7 CHD1 CHD5 CHD9 CHEK1 CHEK2 CHERP CHGA CHIC2 CHKA CHKB CHM CHMP5 CHMP7 CHP1 CHPT1 CHRDL1 CHRNA10 CHST15 CIAO3 CIDEC CIRBP CIRSR CISD1 CIT CKAP2 CKMT2 CKS2 CLASP1 CLASRP CLBA1 CLCF1 CLCN7 CLDN7 CLIC1 CLIC4 CLINT1 CLIP1 CLIP4 CLK3 CLMN CLP1 CLPB CLPX CLSTN1 CLTB CLTCL1 CMC2 CMTM6 CNKSR2 CNN1 CNN2 CNNM2 CNR2 COA1 COASY COCH COL18A1 COL1A2 COL8A2 COL9A3 COMMD10 COMMD4 COMMD9 COPB1 COPS4 COPS7A COPZ1 COQ10B COQ2 COX6B1 COX7B COXFA4 CPED1 CPLANE1 CPLX2 CPSF4 CPTP CPVL CRB1 CRBN CREB3L2 CREBBP CRELD1 CRELD2 CRIP1 CRISPLD2 CRK CRTAP CRY1 CRYBG2 CRYBG3 CRYZ CRYZL1 CSDC2 CSE1L CSF1R CSNK1E CSNK1G3 CSPG4 CST3 CST7 CSTA CTBP1 CTBS CTDSP2 CTH CTNNBIP1 CTR9 CTSD CTSK CTTN CUEDC1 CUEDC2 CUL4A CUL7 CUL9 CUTA CXCL10 CXCL2 CXCL3 CXXC1 CYBA CYFIP1 CYP27B1 CYP4F11 CYP7A1 DAAM2 DAB2 DAD1 DAGLA DARS1 DARS2 DAZAP1 DBF4 DBN1 DBNDD1 DBT DCHS1 DCN DCP1A DCP2 DCTD DCTN1 DCUN1D1 DCUN1D2 DCXR DDIT4 DDN DDR1 DDX10 DDX18 DDX23 DDX27 DDX31 DDX3Y DDX42 DDX46 DDX52 DECR1 DEDD DEK DELE1 DENND1C DENND4C DENND6B DENR DERL1 DFFB DGCR2 DGCR8 DGKA DGKG DGKI DHCR24 DHODH DHRS12 DHRS3 DHRS7 DHX29 DIAPH2 DIO3 DIPK2B DIRAS2 DIXDC1 DKC1 DKK3 DLAT DLD DLG2 DLGAP5 DMAC2L DNAAF11 DNAAF2 DNAH17 DNAH6 DNAH7 DNAJA1 DNAJB2 DNAJB5 DNAJB9 DNAJC11 DNAJC12 DNAJC15 DNAJC17 DNAJC28 DNAJC4 DNAJC8 DNAJC9 DNM1 DNMBP DNMT1 DOCK9 DOP1B DPAGT1 DPM1 DPM2 DPP8 DPT DRAM1 DRC11 DRICH1 DSC2 DSCC1 DSP DSTYK DTL DTX3 DTX4 DUOX1 DUS2 DUSP11 DUSP3 DUT DYNC1LI1 DYNC1LI2 DYNLL1 DYNLT1 DYRK1A DYRK3 DYRK4 E2F4 EAPP EBAG9 EBLN2 EBNA1BP2 ECD ECE1 ECHDC1 ECI2 ECPAS EDEM1 EED EEF1AKMT3 EEF1D EFCAB14 EFHD1 EFNA1 EFNB1 EFR3A EFR3B EGLN3 EIF2AK3 EIF2B1 EIF2B2 EIF2S1 EIF2S2 EIF3B EIF3M EIF4B EIF4G2 EIF5A EIF5A2 EIF5B ELAPOR1 ELAVL1 ELAVL3 ELF1 ELK1 ELMO3 ELOA EMC1 EMC3 EMC8 EMILIN1 EML1 EML3 EMP1 EMP3 ENDOG ENO1 ENO2 ENOX2 ENPP4 ENTPD1 ENTREP2 ENTREP3 EP300 EPHA2 EPHA4 EPHX2 EPPK1 EPRS1 EPS15L1 EPS8L1 ERAL1 ERAP1 ERAP2 ERBB4 ERCC5 ERCC6L ERG28 ERGIC2 ERH ERN1 ERO1A ESM1 ESPL1 ESR2 ESRP2 ESRRG ETAA1 ETFDH ETNK1 ETV3 EVL EXOC5 EXOSC7 EXOSC8 EXOSC9 EXPH5 EXTL1 EZH2 FAAP100 FADS3 FAIM FAM124B FAM131A FAM13A FAM193B FAM20B FAM216A FAM222B FANCA FAP FAR2 FAS FAT1 FAXDC2 FBLN5 FBN1 FBXL18 FBXO21 FBXO41 FBXO42 FBXO9 FBXW4 FCGBP FCGR2A FCRL2 FDFT1 FDX1 FEN1 FEZF2 FGD6 FGF12 FGF2 FGGY FGL2 FHL1 FHL2 FHL5 FHOD3 FILIP1L FIS1 FKBP15 FKBP3 FKBP4 FKBP8 FKRP FLOT2 FLT4 FMO3 FN3KRP FOLR3 FOXF2 FOXJ3 FOXN1 FOXO1 FPGS FRAT1 FRG1 FRMPD1 FRMPD4 FSD1 FTH1 FTO FTSJ1 FUCA1 FUT1 FUT6 FXN FXYD3 FXYD5 FZD1 FZD9 G6PC3 GABARAPL1 GABBR2 GABPB1 GABRA1 GABRA4 GABRA5 GABRD GABRP GADD45B GADD45G GALNT14 GALNT3 GALNT7 GAN GANAB GAR1 GART GCK GDPD2 GDPD3 GDPD5 GET1 GFAP GFOD1 GFPT1 GFUS GGCT GGCX GID8 GIMAP4 GINS3 GLI2 GLOD4 GLS GLS2 GLT8D1 GLT8D2 GMDS GMFB GMIP GNA13 GNA15 GNAI1 GNB2 GNB5 GNG11 GNG5 GNLY GNPDA1 GOLGA4 GOLGA7 GPATCH8 GPC1 GPI GPKOW GPLD1 GPN3 GPNMB GPR132 GPR137 GPR153 GPR157 GPR161 GPR176 GPR183 GPR20 GPR39 GPR87 GPRASP1 GPRC5B GRAMD4 GREB1L GREM1 GRIK4 GRIN1 GRPEL1 GRSF1 GRTP1 GSPT1 GSS GSTM4 GSTT2 GTF2B GTF2H5 GTF2IRD1 GTF3A GTF3C4 GTPBP2 GUCY1A1 GUCY1B1 GYG1 H2AC13 H2AC25 H2AX H2AZ2 H2BC11 H2BC21 H3-3B HACD1 HAUS6 HBB HBS1L HCLS1 HDAC2 HDAC6 HDAC7 HDGFL3 HDHD3 HEATR1 HEBP1 HEPH HERC2 HERC4 HERC6 HES1 HEXA HEY2 HGSNAT HIC1 HIF3A HIP1 HIP1R HIVEP1 HK1 HLA-DQB1 HLF HLX HMGA1 HMGCL HMGCR HMGCS1 HMGN5 HNRNPA1 HNRNPDL HNRNPK HNRNPL HNRNPM HNRNPR HOXA10 HOXA4 HOXB9 HOXC10 HOXC13 HOXC5 HOXC6 HOXD11 HOXD9 HPCA HPCAL1 HPGD HPS1 HRH3 HS2ST1 HSBP1 HSP90B1 HSPA13 HSPA4 HSPA5 HSPB3 HSPBAP1 HSPE1 HTATIP2 HTRA2 HYAL2 HYAL4 HYI IBTK ICAM1 ICAM5 ICMT ICOSLG ID2 IDUA IER5 IFI35 IFI44 IFIH1 IFIT2 IFNAR1 IFRD1 IFT140 IFT20 IFT27 IFT52 IFT70A IFT74 IGHMBP2 IGSF6 IGSF9B IKBKB IKZF3 IKZF5 IL10RA IL13RA1 IL18R1 IL1B IL2RB IL2RG IL36R IL6ST IL7 ILF3 ILK ILKAP ILRUN IMMT IMP3 IMPDH2 INHBB INKA2 INO80B INPP4A INPP4B INPP5K INSIG1 INSM1 INSR INTS3 INVS IP6K2 IPO5 IQGAP1 IQSEC3 IRAG2 IRAK1 IRF1 IRF3 IRF6 IRF7 IRX5 ISG15 IST1 ISYNA1 ITGA1 ITGA3 ITGA8 ITGAV ITGB1BP1 ITGB4 ITGB5 ITGBL1 ITIH2 ITM2A ITPKA ITPKC ITPR1 ITPRID2 JADE2 JAK1 JAM3 JCAD JCHAIN JRKL JUN KALRN KANK1 KARS1 KAT5 KAT6A KATNBL1 KAZALD1 KAZN KBTBD4 KCMF1 KCNB1 KCNC4 KCND2 KCND3 KCNH6 KCNJ10 KCNJ8 KCNJ9 KCNK3 KCNN2 KCNN4 KCNS3 KCNV1 KCTD12 KCTD14 KCTD15 KCTD17 KCTD5 KDELR2 KDELR3 KDM1A KDM2A KDM4D KDM5A KDM5B KDM6B KEAP1 KHDRBS2 KHNYN KIAA0319 KIAA0513 KIAA1549L KIF14 KIF16B KIF20A KIF2C KIF3C KIF5A KIF5C KIN KIT KITLG KL KLC1 KLF11 KLF8 KLHDC2 KLHDC3 KLHDC4 KLHL18 KLHL21 KLHL24 KLHL26 KLHL4 KLHL9 KLK13 KLRG1 KMO KMT5B KNOP1 KPNA2 KPNA3 KPNB1 KREMEN2 KRT1 KRT32 KRT76 KRT9 L1CAM LACTB2 LAGE3 LAMA3 LAMB2 LAMC2 LAMTOR5 LANCL1 LAPTM4B LARP4 LARS2 LASP1 LCK LCMT1 LCN2 LDB3 LEPROTL1 LETMD1 LFNG LGALS2 LGALSL LHFPL2 LHX2 LIF LIFR LIG1 LILRB3 LIMA1 LIMCH1 LIMS2 LIN7B LMBR1L LMBRD1 LMNA LMO2 LMO4 LNPEP LPAR2 LPCAT3 LPGAT1 LPIN1 LPL LPXN LRIF1 LRP1 LRP10 LRRC36 LRRC47 LRRC8E LRRN2 LRRN3 LRRTM4 LSM2 LSM3 LSM4 LSM6 LSR LTBP3 LTF LY6G6C LY96 LYN LYST LZTR1 MAB21L4 MAD2L1 MAD2L1BP MAGED2 MAL MALT1 MAMLD1 MAP1A MAP2K1 MAP3K11 MAP7D3 MAPK1 MAPK10 MAPK1IP1L MAPK8IP2 MAPKAPK5 MAPRE1 MAPRE3 MARCKSL1 MAST2 MAST3 MATK MBNL2 MBTPS1 MC4R MCCC2 MCF2 MCL1 MCM10 MCOLN1 MCOLN3 MCUR1 MDC1 MDM4 ME1 ME2 MEAF6 MEAK7 MECP2 MED12 MED14 MED16 MED24 MED9 MEF2C MEGF9 MELK MEPCE METTL17 METTL2B MFAP1 MFN2 MGAT2 MGMT MICAL3 MICALL1 MID2 MIER2 MINAR1 MINDY1 MINDY2 MIS18A MKI67 MKRN1 MKRN2 MLF2 MMACHC MMP1 MMP24 MMP3 MMP9 MMRN2 MMS19 MN1 MNAT1 MOAP1 MOB3B MOCS1 MOGS MOK MON1B MPHOSPH9 MPP2 MPPED1 MPRIP MPZL2 MRAS MRC2 MRGBP MRM2 MROH7 MRPL16 MRPL19 MRPL23 MRPL24 MRPL3 MRPL33 MRPL42 MRPS12 MRPS14 MRPS2 MRPS30 MRPS33 MRPS34 MRPS35 MSH2 MSL1 MSMO1 MSR1 MSRA MSRB2 MT1F MTFR1 MTMR1 MTMR4 MTMR6 MTOR MUC5B MUL1 MVB12B MX1 MYBL1 MYBPH MYC MYCBP2 MYCL MYCT1 MYDGF MYH10 MYL6 MYL6B MYO1D MYO5A MYOC MZB1 MZF1 NAA16 NAB1 NABP1 NAE1 NAGLU NALF1 NALF2 NAP1L1 NAP1L2 NAPG NAT10 NAV2 NBEAL2 NCAM1 NCAPD2 NCAPG2 NCK1 NCKAP1 NCOA2 NCOA3 NDOR1 NDUFA1 NDUFAF3 NDUFB1 NDUFB11 NDUFB2 NDUFC1 NDUFS2 NDUFS7 NEB NECAP2 NECTIN1 NEK2 NEK3 NELFA NEMP1 NEO1 NEU3 NEUROD2 NEUROD6 NF2 NFATC3 NFATC4 NFE2L2 NFE2L3 NFIX NFKB2 NFKBIE NFKBIL1 NFU1 NFYB NGDN NGRN NHLH1 NHLH2 NHP2 NIBAN1 NIF3L1 NIN NIPA2 NIPAL2 NIPSNAP1 NIT2 NKG7 NKTR NME4 NME7 NNT NOCT NOL3 NOL8 NOLC1 NOP14 NOP16 NOP2 NOS3 NOTCH2 NPAS2 NPAS3 NPAT NPC1 NPC2 NPL NPM3 NPR3 NPRL2 NR1H2 NR2C2 NR2F6 NR3C1 NR4A1 NR4A3 NR5A2 NR6A1 NRAS NRBF2 NRP1 NRP2 NRSN2 NRXN3 NSA2 NSD2 NSF NSG1 NT5C NUBP1 NUCB2 NUCKS1 NUDT1 NUP107 NUP155 NUP188 NUP42 NUP62 NUP85 NUP93 NXPE3 OAS3 OCA2 OGFOD2 OIP5 OLA1 OLIG2 OLR1 OPTN OR12D3 ORC2 ORM1 OSBP OSBP2 OSBPL2 OSER1 OSGIN1 OSGIN2 OSTM1 OXCT1 OXLD1 OXSM OXTR PA2G4 PAFAH1B1 PAFAH2 PAK1 PAK5 PAOX PAPOLG PARP16 PARP2 PAX6 PBXIP1 PCBD1 PCBP3 PCDH1 PCDH7 PCLO PCMT1 PCMTD2 PCSK5 PCYOX1L PDCD1LG2 PDCD4 PDE1B PDE6B PDE7B PDGFB PDGFD PDHX PDIA3 PDIA5 PDLIM2 PDLIM7 PDPK1 PDYN PDZD7 PEBP1 PECR PEMT PEX1 PEX10 PEX11A PEX13 PEX19 PEX5L PFAS PFDN2 PFDN4 PFKFB3 PFKL PFKP PGAP6 PGD PGGHG PGGT1B PGM3 PGM5 PHACTR1 PHB1 PHC1 PHF1 PHF21A PHF24 PHKB PHKG1 PHKG2 PHLDA2 PHLDA3 PHTF2 PI3 PI4K2A PI4KA PID1 PIGL PIK3C2B PIK3C3 PIK3IP1 PIK3R5 PIKFYVE PILRA PIN4 PINK1 PIR PJA2 PKM PKNOX1 PKNOX2 PKP2 PLA1A PLA2G15 PLA2G5 PLA2G7 PLA2R1 PLAC8 PLAU PLAUR PLCB1 PLCG1 PLCH1 PLEKHA1 PLEKHF1 PLIN3 PLK1 PLOD2 PLP1 PLPPR1 PLPPR4 PLS1 PLTP PLXNB3 PMF1 PMVK PNISR PNKP PNMA1 PNN PNOC PNPLA6 POF1B POFUT2 POLA2 POLD1 POLD3 POLE POLE2 POLM POLR1C POLR2A POLR2G POLR2H POLR2I POLR2J POLR2K POLR3D POLR3G PON2 POP1 POP5 POSTN POU6F1 PPARA PPBP PPFIA3 PPIA PPIF PPIG PPIH PPIL2 PPIP5K1 PPM1G PPOX PPP1CC PPP1R10 PPP1R13B PPP1R37 PPP1R3A PPP1R8 PPP2R1B PPP2R2A PPP2R5A PPP6C PPP6R2 PPRC1 PRAF2 PRAMEF10 PRDM1 PRDM10 PRDM2 PRDX1 PRG4 PRKAG1 PRKAG2 PRKAR1B PRKAR2A PRKCA PRKCD PRKCG PRKCH PRKCI PRKCQ PRKCSH PRKCZ PRKG1 PRKRIP1 PRLR PRMT1 PRP4K PRPF38B PRPH2 PRPS2 PRR15L PRR3 PRR7 PRRX1 PRSS16 PRUNE1 PSAP PSAT1 PSEN1 PSG2 PSIP1 PSMA3 PSMA5 PSMA6 PSMB1 PSMB2 PSMB5 PSMC2 PSMD1 PSMD10 PSMD12 PSMD3 PSMD4 PSMD8 PSMD9 PSME3 PSMF1 PSMG1 PTAFR PTBP2 PTCH2 PTDSS1 PTGES PTGIR PTGS2 PTK2B PTK6 PTMA PTP4A2 PTPN1 PTPN21 PTPN4 PTPRA PTPRC PTPRE PTPRF PTPRM PTPRO PTS PTTG1 PTTG1IP PURA PUS1 PXN PYCR1 QTRT1 R3HCC1 R3HCC1L R3HDM2 RAB11A RAB11FIP2 RAB14 RAB15 RAB1A RAB27B RAB31 RAB36 RAB38 RAB3A RAB40C RAB4A RAB5A RAB6B RABEP2 RABIF RAC2 RACGAP1 RAD21 RAD23B RAD50 RAD51 RAD51AP1 RADX RAE1 RALB RALGAPB RALGPS1 RALGPS2 RAPGEF3 RAPGEF5 RARRES2 RASAL1 RASAL2 RASGRP3 RB1 RBBP4 RBBP7 RBKS RBM10 RBM14 RBM25 RBMX RBP4 RCAN1 RCBTB2 RCC1L RCHY1 RCN1 REEP1 REEP4 REEP5 REL RELB RER1 RETREG1 RETREG3 RETSAT REV3L RFC4 RFX3 RFXANK RFXAP RGL2 RGS4 RHBDL1 RHEB RIBC2 RIC3 RIF1 RIMBP2 RIMS3 RIOK3 RITA1 RLIG1 RNASE6 RNASEH1 RNASET2 RNF11 RNF19A RNF208 RNF220 RNF24 RNF31 RNF38 RNF7 RNFT2 RNPEPL1 ROBO1 ROBO3 ROR2 RPA1 RPAP2 RPE RPIA RPL10 RPL14 RPL15 RPL18 RPL23A RPL26L1 RPL27 RPL32 RPL34 RPL35A RPL39L RPL4 RPL7A RPLP1 RPP40 RPS14 RPS15A RPS19 RPS23 RPS24 RPS27 RPS27L RPS29 RPS3A RPS6KA1 RPS6KA6 RPS9 RPSA RRAD RRP1 RRP1B RRP7A RSAD1 RSBN1 RSPH14 RTL8A RTN1 RUBCN RUBCNL RUNX1T1 RUVBL1 RUVBL2 RWDD3 RXYLT1 RYR2 S100A13 S100A8 SACS SALL1 SAMD14 SAR1A SAT1 SATB1 SCAMP3 SCAMP5 SCAND1 SCARB1 SCCPDH SCD SCGB1D2 SCLY SCML1 SCN2B SCN8A SCNN1D SCRN3 SDC2 SDF2 SDHB SDHC SDR39U1 SEC23A SEC23IP SEC31A SEC61A1 SEC61G SECISBP2L SEH1L SELENOT SELL SEMA6A SEMA6B SERF2 SERPINA1 SERPINI1 SERTAD2 SETD2 SETD6 SF3A1 SF3A3 SF3B2 SF3B3 SF3B5 SFPQ SFT2D2 SFXN1 SGPL1 SH3BGR SHANK2 SHC1 SHCBP1 SHOC2 SHOX2 SHQ1 SIAH1 SIGLEC7 SIGLEC8 SIGMAR1 SIRT1 SIRT2 SIRT4 SIVA1 SKAP2 SKIC2 SKIC8 SLC10A3 SLC11A2 SLC12A9 SLC14A1 SLC1A3 SLC1A4 SLC1A5 SLC24A1 SLC25A11 SLC25A14 SLC25A15 SLC25A20 SLC25A24 SLC25A3 SLC25A32 SLC25A36 SLC25A37 SLC27A6 SLC2A11 SLC30A9 SLC31A1 SLC35B1 SLC35G2 SLC37A1 SLC37A4 SLC3A2 SLC41A3 SLC4A3 SLC67A2 SLC6A12 SLC6A9 SLC7A1 SLC7A11 SLC7A8 SLC8B1 SLC9A2 SLC9A5 SLIRP SLITRK3 SMAD2 SMAD3 SMAP1 SMARCC1 SMARCD2 SMARCE1 SMC4 SMC5 SMC6 SMCHD1 SMG1 SMG9 SMOX SMPDL3B SMS SMUG1 SMYD2 SMYD5 SNAI2 SNAP25 SNAP29 SNCB SNRNP27 SNRPC SNRPD1 SNRPE SNRPF SNX11 SNX13 SNX17 SNX3 SNX6 SOCS3 SOCS7 SOD3 SORBS3 SORD SOS2 SOX12 SOX17 SOX3 SOX4 SP140L SPACA9 SPAG16 SPARCL1 SPATA20 SPATA2L SPATA7 SPCS1 SPDL1 SPEG SPG21 SPHK1 SPIN1 SPINT1 SPOP SPRY2 SPRYD7 SPTBN5 SPTLC2 SQOR SQSTM1 SRC SRF SRM SRPX SRRT SRSF10 SRSF3 SRSF7 SS18L2 SSBP1 SSBP3 SSRP1 SST ST3GAL2 ST3GAL4 ST3GAL5 ST6GALNAC2 ST7 ST8SIA3 ST8SIA4 STAG1 STAG3 STAM STAP2 STAU1 STEAP4 STIL STIMATE STK10 STK17B STK38 STK38L STK4 STMN1 STRADA STRAP STRN STX12 STX2 STX4 STXBP3 STXBP5L STYXL1 SUCLG1 SULF1 SULT4A1 SUMO3 SUN2 SUPT16H SUPT3H SUV39H1 SWAP70 SYK SYNCRIP SYNDIG1 SYNE2 SYNE3 SYNGR1 SYNGR3 SYNPO SYPL1 SYT11 SYT5 SZT2 TAC3 TACC2 TACC3 TAF1 TAF1C TAF2 TAF4 TAF5 TAF6 TAF6L TAOK3 TAP2 TAS2R16 TATDN2 TBC1D10B TBC1D2 TBC1D31 TBC1D4 TBC1D5 TBC1D8B TBCC TBL2 TBPL1 TBR1 TBX1 TBX5 TBX6 TBXA2R TCAF1 TCF12 TCF3 TCIM TCIRG1 TCP11L1 TCTA TEAD3 TEAD4 TEDC2 TEF TEK TENT5A TENT5C TEP1 TERF1 TERF2IP TERT TES TESC TESK1 TET3 TEX10 TF TFF3 TFG TFIP11 TGDS TGFB2 TGFBR2 THAP7 THBS3 THBS4 THEMIS2 THOC2 TIAL1 TICAM1 TIMM13 TIMM50 TIMP2 TIMP4 TIPARP TIPIN TIPRL TJP3 TKFC TLE5 TLN2 TLR4 TLR7 TLR8 TM2D3 TM4SF1 TM4SF5 TM7SF2 TMA16 TMBIM1 TMED1 TMED3 TMEM106C TMEM11 TMEM126B TMEM131L TMEM134 TMEM140 TMEM144 TMEM151B TMEM183A TMEM185B TMEM208 TMEM242 TMEM248 TMEM259 TMEM35A TMEM45A TMEM53 TMEM59 TMEM74B TMEM80 TMEM8B TMEM97 TMOD2 TMPO TMPRSS4 TMX2 TMX4 TNC TNFAIP1 TNFAIP2 TNFRSF11A TNFSF15 TNK1 TNKS2 TNN TNNI3K TNRC6B TOB2 TOMM34 TOP2A TOP2B TOP3B TOPBP1 TOR3A TOR4A TP53AIP1 TP73 TPCN1 TPRKB TPT1 TPX2 TRABD TRAF3IP3 TRAF6 TRAIP TRAK2 TRAM1 TRANK1 TRAPPC10 TRAPPC13 TRAPPC2 TRAPPC4 TRAPPC6A TRDMT1 TRIAP1 TRIB1 TRIM21 TRIM22 TRIM26 TRIM28 TRIM32 TRIM52 TRIM62 TRIO TRIP10 TRIP11 TRMO TRMT11 TRMT13 TRO TRPC6 TRPM1 TRPS1 TRPV2 TSC2 TSC22D3 TSC22D4 TSKS TSLIG3A TSNAX TSPAN14 TSPAN3 TSPAN4 TSPAN6 TSPAN8 TSPAN9 TSPO TSPYL4 TTBK2 TTC13 TTC38 TTC9 TTK TTLL1 TUBB TUBB3 TUBB4A TUBB6 TUBG1 TULP3 TUT1 TVP23B TWF2 TXLNA TXNIP TXNL4A TXNL4B TXNRD1 TXNRD3 TYMP U2AF2 U2SURP UAP1 UBA5 UBA52 UBB UBE2Q1 UBE2S UBE3B UBE4A UBL4A UBP1 UBR7 UBXN4 UBXN6 UBXN7 UCK2 UCP2 UFM1 ULK1 UNC119B UNC13B UNC5C UPF3A UPP1 UQCRFS1 UQCRH URGCP UROS USB1 USF2 USP1 USP12 USP20 USP24 USP27X USP33 USP34 USP47 USP6NL USP7 UTP11 UTP18 UTP25 VAPA VAPB VARS1 VAV1 VAV3 VBP1 VEGFB VGF VILL VIPR1 VNN2 VPS13B VPS13C VPS16 VPS28 VPS35L VPS37C VRK1 VRK2 VRK3 VTI1B VWA5A WAPL WASHC4 WDR45 WDR47 WDR55 WDR59 WDR6 WDR7 WDR73 WDR74 WDR77 WFS1 WIF1 WIPF2 WNT6 WWC3 XCL1 XPNPEP2 XPO1 XPO6 XPOT XRCC5 YARS1 YARS2 YEATS2 YIPF6 YLPM1 YRDC YTHDC1 YTHDF1 YTHDF2 YWHAH YY1AP1 ZBBX ZBED5 ZBTB18 ZBTB22 ZBTB33 ZBTB38 ZBTB43 ZBTB44 ZBTB48 ZBTB6 ZC3H11A ZC3H12A ZC3H13 ZC3HAV1 ZC4H2 ZCCHC14 ZDHHC14 ZDHHC18 ZFAND6 ZFP2 ZFP64 ZFP69B ZFPM2 ZHX2 ZIC1 ZKSCAN3 ZKSCAN4 ZKSCAN8 ZMAT3 ZMAT5 ZNF112 ZNF117 ZNF12 ZNF132 ZNF135 ZNF142 ZNF146 ZNF185 ZNF195 ZNF215 ZNF222 ZNF225 ZNF235 ZNF253 ZNF254 ZNF267 ZNF273 ZNF282 ZNF324 ZNF33B ZNF343 ZNF365 ZNF385D ZNF415 ZNF419 ZNF428 ZNF44 ZNF444 ZNF446 ZNF451 ZNF467 ZNF484 ZNF500 ZNF510 ZNF557 ZNF589 ZNF606 ZNF671 ZNF675 ZNF7 ZNF711 ZNF74 ZNF839 ZNF93 ZNHIT3 ZRSR2 ZSWIM1 ZSWIM8 ZW10 ZWILCH
